Paper: PMC10863267 (part 1 of 4)
Gene lists read by software from the paper's tables and supplementary files (Rummagene). Names were converted to human gene symbols, whatever the organism studied; row order is not kept.

Column: 12864_2024_10083_MOESM1_ESM.pdf-34-LOC107052484
Genes (18): C1QTNF9 BPIFB6 TNFSF11 MEIOB NCF4 WNT8B TAPBPL FER1L6 DEPTOR CCDC180 CCNO NKX2-1 NPBWR2 GAS2L2 STAP2 AVPR1A AHRR CIDEC

Column: 12864_2024_10083_MOESM1_ESM.pdf-39-FEZF2
Genes (16): SMIM28 TEKT4 LOXHD1 CFAP65 ASB14 ANKRD33B CCDC60 TMEM215 POMC FGF2 WEE2 PAX5 SLC25A47 SLC38A3 CCDC110 CKMT2

Column: 12864_2024_10083_MOESM1_ESM.pdf-46-SLC30A3
Genes (16): COL20A1 APOF SLC22A7 CCR5 JPH2 SLC6A19 MOCS2 SELE C2CD4C ADTRP TMC5 CHST8 IL5RA RASGRF1 SDSL IL17REL

Column: 12864_2024_10083_MOESM1_ESM.pdf-60-HIST1H3H
Genes (19): TRIM50 CNTF MARCO ADAMTS4 PPP1R36 TSHB TM4SF19 ANKRD2 BATF ABCA9 SPTBN5 KL TRH TNFSF13B GPR160 TRAT1 GIPR ADRA1D SFTPC

Column: 12864_2024_10083_MOESM1_ESM.pdf-64-PADIL
Genes (16): COL4A4 CALB2 LMOD3 TCTA MORN2 MAP3K15 S100B CD3D GIPC3 ODF1 VSX2 CSMD3 CMBL WDFY4 SACK1G WFIKKN2

Column: 12864_2024_10083_MOESM1_ESM.pdf-68-IFITM5
Genes (17): OASL APOC3 LRRC23 NR0B1 LRRC55 PADI2 SSC4D BAIAP2L2 MIOX KCTD8 IL2RG C1QL3 EPHA8 CSF3R CHRNB3 CFAP206 ARHGAP30

Column: 12864_2024_10083_MOESM1_ESM.pdf-74-MIR7468
Genes (17): ZP3 CD80 ADAD1 PDZK1IP1 SYT10 ARHGAP36 CD200R1 SLC23A3 P2RY12 FGF18 GPR39 GNG13 HEBP2 HNF1A CH25H IL13RA2 CTXN2

Column: 12864_2024_10083_MOESM1_ESM.pdf-76-LOC107052612
Genes (16): DIRAS2 ARSD MLC1 TEKT2 BRINP3 ITIH2 DIPK1C SLC6A12 VGLL3 CYBB TOGARAM2 SLC16A5 SUSD4 ABLIM2 EDN2 KRT15

Column: 12864_2024_10083_MOESM1_ESM.pdf-78-LOC101748923
Genes (17): PCSK1 GABRP HAVCR1 LHCGR POLR3G DPF1 RENBP DRC3 EGR3 FRMD7 C11orf97 TRIM29 OPRL1 NFAM1 GSX1 TIMD4 HAP1

Column: 12864_2024_10083_MOESM1_ESM.pdf-82-SNCA
Genes (16): NOXO1 SNPH DIO1 KCNH4 GSTT1 DSCAML1 GABRA1 TTC6 SAXO2 DRGX BLNK KCTD16 CFAP52 ZNF804B KCNK18 SLC2A11

Column: 12864_2024_10083_MOESM1_ESM.pdf-83-WDR66
Genes (18): DYNLT2 TDRD12 ADCYAP1 AIPL1 LPXN TRPM3 KLHL10 PRKN CHAC1 SLC46A3 DRC5 FGF5 ADRB3 TRPT1 AGTR2 SNTG2 P2RY8 IL1RAPL1

Column: 12864_2024_10083_MOESM1_ESM.pdf-90-SLC7A10
Genes (18): ERC2 RASSF5 CEBPB CFAP58 RFX6 STX3 SMIM5 SLC26A6 DYNLT5 ANKK1 KCTD17 OXTR ST8SIA6 HOXC9 RBM46 SKAP1 GC HOXA10

Column: 12864_2024_10083_MOESM1_ESM.pdf-92-SYTL5
Genes (18): GHRL BOLL CDKN1A SDR42E2 HSD17B1 MLPH ALOX5 GCNT4 CFH NDST4 ESPN MACC1 ANKS4B HHIPL2 CHRNA10 ARTN NTMT2 APBB3

Column: 12864_2024_10083_MOESM1_ESM.pdf-97-TLR1B
Genes (18): FHIT NOBOX PLCXD1 NPTX1 ADAP2 CMPK2 PIRT CRHR1 CALHM1 SLC27A6 NYAP2 SLC16A13 IL31RA ATP6V1C2 VWA2 KIF12 VWA3A SLC31A2

Column: 12864_2024_10083_MOESM1_ESM.pdf-98-LOC112531634
Genes (18): ITGB2 ODAD2 TDRD1 ANKRD9 CMYA5 USH2A LGALS2 STAP1 ROPN1L SYT2 FGF19 AQP4 PFN4 SSTR1 KCNF1 ITGBL1 TMEM139 GPLD1

Column: 12864_2024_10083_MOESM1_ESM.pdf-100-LOC101750621
Genes (17): TTLL2 RBM11 COMP DRD1 KRTCAP3 PPARG GDPGP1 TRPA1 CHRDL2 CD163 POLD4 TMEM234 RGS17 SP7 FBXL13 CALML3 GAD1

Column: 12864_2024_10083_MOESM1_ESM.pdf-102-LOC112532945
Genes (19): MPO TMEM154 MFAP3L DKK1 MAT1A MTERF2 GABRA2 TUBA4B EPHA6 HACD4 GPR20 GDF15 MFNG OPN3 ODF2L NXPH3 SIGIRR IFI27L2 LRRC66

Column: 12864_2024_10083_MOESM1_ESM.pdf-105-SPO11
Genes (17): TLR4 MYPN CEBPD HSF5 TMEM221 THPO VGLL2 CALHM2 CLDN11 RAB19 FIGLA TMOD4 IGSF6 RND2 FGF9 TVP23A LMOD2

Column: 12864_2024_10083_MOESM1_ESM.pdf-107-LOC112531906
Genes (16): MPND LCK LYPD6 SYN2 DRC7 GABRB2 PHEX LRRTM4 AGR2 KCNK10 VSTM5 PAPPA2 PIK3C2G CDH10 CARNS1 OCM2

Column: 12864_2024_10083_MOESM1_ESM.pdf-109-LOC101750125
Genes (20): SLC38A11 JHY TMEM140 ITGB1BP2 MPZ SLC35E2B STK31 KCNC1 ASIP SLC3A1 TTC29 MILR1 HSD11B2 OVOL2 PDZK1 RHEB DBH EXOC3L1 GSG1L IFITM10

Column: 12864_2024_10083_MOESM1_ESM.pdf-112-LOC107050162
Genes (17): JAKMIP3 KCNH7 IL11 ISX IL17RE GJD2 TRPC7 PNOC ACSBG1 FAM124B MAP3K19 HS3ST1 RYR2 ABCC2 PLS1 RAB44 NME1

Column: 12864_2024_10083_MOESM1_ESM.pdf-114-LOC107054402
Genes (16): DNAJB13 MYO1F GLP1R APOA5 PTGDR TMEM121B CCDC125 ADARB2 DRD3 LRAT SULT1E1 SLC5A9 IL1RAPL2 SLITRK5 MTHFD2L CCR7

Column: 12864_2024_10083_MOESM1_ESM.pdf-115-RDH8
Genes (19): GRIA4 IYD DSCAM CIMAP2 PPP1R1C PLPPR4 BHLHE41 TMEM116 WDR31 SH2D4A BFSP2 NMUR1 LCAT SLC7A11 GPR158 ZNF750 CPNE4 SLC18A2 RBM47

Column: 12864_2024_10083_MOESM1_ESM.pdf-116-LOC112533558
Genes (18): RXFP1 ALB MYOM2 ENPEP RIPK4 NAAA FUT4 MYLK4 GEMIN7 DUSP18 CISH PPP1R3C TMX1 CLYBL OSGIN1 B3GNT4 REM1 MC5R

Column: 12864_2024_10083_MOESM1_ESM.pdf-117-LOC107055376
Genes (22): MATK CLDN7 RASD2 KLHDC8B SYT6 CARD10 ADGRD1 ITIH6 RGS6 BGLAP M1AP LRTOMT PCDHB3 PPP1R3G PLA2G4B MDGA1 PRDM6 GLIS3 CNRIP1 BIK DRC2 EDAR

Column: 12864_2024_10083_MOESM1_ESM.pdf-118-LOC107050638
Genes (17): NYX CPSF1 GJA3 FOS PDK4 GP1BA TCF24 LRRC56 ALDOB ERICH5 BPIFB3 SOX17 GBP1 AK8 PRPS2 RAC2 GNG4

Column: 12864_2024_10083_MOESM1_ESM.pdf-119-LOC101749691
Genes (20): ADORA2B AGBL2 MLIP REDIC1 CORO6 TMPRSS11F RSPH3 CACNA2D3 SLC24A2 C16orf96 GP5 PKP1 MOCOS TMEM71 C1QL1 DZIP1L UPK3BL1 ALKBH4 HCN4 DUSP15

Column: 12864_2024_10083_MOESM1_ESM.pdf-121-LOC107054704
Genes (19): BARX1 F8 TNXB CASR GPR149 DYNLT2B PLEKHS1 BTNL2 HCN3 HK3 LEFTY2 C2CD4A KCNJ15 PRG4 ARMH1 ASS1 KCNMB4 PPM1J SLC17A6

Column: 12864_2024_10083_MOESM1_ESM.pdf-122-SLC16A12
Genes (17): LRRN3 CCDC170 VIPR1 SPACA9 RASSF9 B3GAT2 CLNK SLC7A9 RNLS PAFAH2 RHOV CEBPA C8G WNT10A DDC CCDC57 CLTRN

Column: 12864_2024_10083_MOESM1_ESM.pdf-123-LOC107055315
Genes (20): ZDHHC4 FAM131A SULT1C3 PDE11A SEMA6C KLHL6 HKDC1 KCNJ11 ESRP1 EPHX4 FRMPD1 TENT5D CD300LG ASPHD2 FOXE3 SCN4B KCNMB1 TM4SF1 SLC12A8 VWC2

Column: 12864_2024_10083_MOESM1_ESM.pdf-124-LOC100857840
Genes (16): GATA6 AKNAD1 LIPE DCAKD IL33R SYTL3 SFN FMOD USP50 ADRB2 SPI1 CELF4 GPR19 PFKFB4 PNLDC1 NQO1

Column: 12864_2024_10083_MOESM1_ESM.pdf-125-LOC107053726
Genes (18): SPRY4 RASL12 PLSCR5 MSTN SLC6A7 PRDM13 LRP1B PAQR7 STAR DGKG RAPGEFL1 CD44 ZNRD2 MTMR11 SYCE2 DYNLRB2 ALPK2 SPRN

Column: 12864_2024_10083_MOESM1_ESM.pdf-128-LOC112533092
Genes (16): NAT8 PPARGC1A A2M GABRG1 FSTL5 SYTL1 BIRC7 FA2H STYXL1 INHBB GGACT ADAM19 FSIP1 PRDM2 TCEA3 CNGB1

Column: 12864_2024_10083_MOESM1_ESM.pdf-129-LOC101751157
Genes (16): IL16 FBXO6 GRID2 FGFBP3 MKRN3 DENND2D IFIH1 CABYR CCM2L BARX2 TSPAN33 ERMN TMEM178B GRID1 MTTP MDH1B

Column: 12864_2024_10083_MOESM1_ESM.pdf-130-GABRD
Genes (16): SPATA1 ANTKMT LRRIQ1 ADAMTS2 HTR6 TMEM79 NOX3 NMNAT3 RNF144B DIRAS1 APOA2 CASP7 PHOSPHO1 PLEK PRKCH TNFRSF13B

Column: 12864_2024_10083_MOESM1_ESM.pdf-131-LOC107051755
Genes (24): NPM2 MLXIPL INA MGAT4A WHRN MUSTN1 SAMD7 KCNJ9 LRRC61 DNAH7 DNAH5 BHLHE22 APOD TEKT1 LURAP1 TEC SYT15 THRB DMTN SFRP5 ADPRHL1 SHISA6 DNAI2 SCNN1B

Column: 12864_2024_10083_MOESM1_ESM.pdf-133-PARVG
Genes (16): PTGDS C1orf53 STPG3 ENKUR POU3F1 MGAM PLAAT1 ADAM11 ASAP3 DNAH12 EPB42 PCOLCE2 TRIM65 UPF3A LRRC34 KCNA2

Column: 12864_2024_10083_MOESM1_ESM.pdf-134-SVOP
Genes (17): C1QTNF4 RPE65 GFRA3 RRAD GALNT14 EFHC1 SYCP3 SYT12 FAXDC2 GBP7 AOAH CCDC83 NPTX2 ESYT3 CHRNG MFSD2B FUT9

Column: 12864_2024_10083_MOESM1_ESM.pdf-135-FAM83B
Genes (20): IRF7 BBOF1 PIK3R6 RHOC NOXA1 PCDH9 NMB GUCA1C KCNJ12 HPGD DHRS13 QRICH2 CFAP99 ZAR1 PIK3R5 DUSP26 C3 TMEM59L CNKSR1 ABI3

Column: 12864_2024_10083_MOESM1_ESM.pdf-137-ANKMY1
Genes (19): POPDC2 PKIB RGS7 CISD3 STEAP3 GSC HOXD11 CPS1 CFAP61 CDH17 CDHR3 CPEB1 MINDY4B HFM1 ARHGDIG MAK SYNDIG1L PARM1 APLN

Column: 12864_2024_10083_MOESM1_ESM.pdf-138-LOC107050574
Genes (18): PTPRC GPR156 NCAM2 ABCG5 AMIGO3 BST1 UGT1A1 SLC4A10 ZMYND10 VGLL1 BTBD19 IQUB MR1 IRF9 NRIP3 AASDHPPT MEF2B TAP2

Column: 12864_2024_10083_MOESM1_ESM.pdf-139-LOC112530949
Genes (18): HPD KCNQ4 HAL ACSBG1 CNN1 SRRM3 RAB7B PGF FSTL3 NXNL2 RAB39A ASB12 ACCSL BAAT TSPAN8 EGR1 SPEF2 ADAM8

Column: 12864_2024_10083_MOESM1_ESM.pdf-140-THY1
Genes (25): TMEM184A ABHD8 CFAP44 CA8 MGP MYOD1 FAH GDF2 ADHFE1 CFAP70 TCFL5 ODAD4 SLAMF8 GLYATL3 NANOS1 TAFA4 LBX2 STK17A DYTN CACNG2 LSM10 A4GALT ETV7 VEPH1 HPGDS

Column: 12864_2024_10083_MOESM1_ESM.pdf-141-CFAP45
Genes (21): RDH16 SCEL ADGRB3 MYOZ2 ARHGAP25 S100A16 TTC16 NIPAL3 GALNT15 KCNK3 PKD2L2 KIF9 RLBP1 FCN2 SYCN GAREM2 TPPP SPAG1 NKIRAS1 SLC46A2 NFATC1

Column: 12864_2024_10083_MOESM1_ESM.pdf-142-YF6
Genes (19): SH3GL2 PON2 SLCO2A1 TMPRSS2 PTPRE KCNA5 TM6SF1 FABP6 CARD11 GRIN2C UGT8 PLAU SLC12A3 FAM161A IFI30 TCTN1 DLL3 AMHR2 CIDEA

Column: 12864_2024_10083_MOESM1_ESM.pdf-143-ONECUT3
Genes (16): CEMIP SPHKAP IL1R1 NKX2-3 CFAP73 SGCA POPDC3 TMEM17 ENPP6 CACNA1I ELF3 AMDHD1 STKLD1 CRB1 KLHL40 PRR16

Column: 12864_2024_10083_MOESM1_ESM.pdf-144-SFT2D3
Genes (20): PDE4C MREG LDHD POU6F1 CRYAB LRRC70 AGT WNT2B TRIM67 RASEF ALKAL2 MYBPH CHSY3 SGIP1 CACNG4 NHEJ1 EPHA1 ARL10 TAMALIN FAM149A

Column: 12864_2024_10083_MOESM1_ESM.pdf-145-TMC3
Genes (18): CYREN MYOG RNF180 DNAJC28 PSD2 MYOCD NRG3 CHRND KLF2 ST6GALNAC1 MMACHC SYNC TMEM182 TPD52L1 NKX2-8 RHOG SCN2A FKBP1B

Column: 12864_2024_10083_MOESM1_ESM.pdf-146-LOC101748259
Genes (23): WIPF3 MTUS2 GCNT7 ECE2 RASL10B CFAP91 RADIL GRIN2B TMEM61 FES KLF13 FAM81A ARHGEF5 CDK15 LRRC73 YBEY CHAT SLC25A34 BAALC INKA2 SORCS3 LRRC3C CCDC148

Column: 12864_2024_10083_MOESM1_ESM.pdf-147-LOC107052777
Genes (21): ABCA7 FNDC4 WDR73 POU4F1 NECAB2 PNPLA4 ELOVL2 AMPD1 TRPV3 TRPC5 PROCR FHIP1A TSPAN15 BTK HRH1 PDGFB FOXJ1 BAIAP2L1 IL20RA CACNB4 VSNL1

Column: 12864_2024_10083_MOESM1_ESM.pdf-148-LOC107052653
Genes (18): GABBR2 FAM43B MAEL TMEM51 CSMD1 OCA2 CYP27A1 KCNJ3 DRC1 CCDC27 CORO2A IGSF10 BMP3 UROC1 LDB3 NTN4 DRP2 KCTD21

Column: 12864_2024_10083_MOESM1_ESM.pdf-149-LOC112532613
Genes (26): SLC25A48 TPH2 AGXT2 BICDL1 UNC13D CCDC40 INSRR B3GALT2 ZNF804A ABCA12 MANEAL MYO3B RASGRF2 TPH1 KCNIP2 IL36R STOM GCG MYOZ3 FHL2 SLC18A1 MEI1 PDPN TERT RHOBTB3 CD101

Column: 12864_2024_10083_MOESM1_ESM.pdf-150-FTO
Genes (23): DLX5 SOX12 EPGN CALN1 DEXI SLC28A3 SSPN COA4 GABRG2 FOXL1 FAM184B B3GALT5 F10 SPATA17 GNLY MYL2 OPN1LW KLF4 PDE8B SNTG1 TMCO4 KIAA1614 FNDC7

Column: 12864_2024_10083_MOESM1_ESM.pdf-151-ENO4
Genes (21): TRPV4 GRIK3 AMPH PHACTR1 CLEC3B PKP3 RBBP8NL LRIT1 IRX4 SLC35E4 SLC16A4 FICD GDNF SLC16A7 PIK3AP1 MYO3A HS3ST6 RHBG LRGUK CHRM3 RIPPLY3

Column: 12864_2024_10083_MOESM1_ESM.pdf-152-ACP5
Genes (19): SHISA4 C6orf132 COCH SPON2 PRPH PKHD1 PPP1R1B CPA6 LRTM2 LPAR6 KCNJ16 C1QTNF5 C5 ITGA2B RTN4R CTSS LRRTM2 CFAP92 CLIC5

Column: 12864_2024_10083_MOESM1_ESM.pdf-153-LOC107052595
Genes (20): PLEK2 NT5C1A NFATC2 RPS6KA2 NUP210L ARMC10 TMEM243 TAFA5 GRIA3 PLPPR5 EML5 BTBD18 EEIG2 IGFN1 FAM124A ENTREP1 CFI LINGO3 SH3TC1 NEUROG1

Column: 12864_2024_10083_MOESM1_ESM.pdf-154-METAP1D
Genes (20): GLRB TRIM35 RHBDD2 C8B GPRIN2 CAV2 FAM163B DYNLT3 PEAR1 RGS4 MOB3C RTN4RL1 GPR62 IKBKE CFAP74 SNX20 TRMT9B OSR2 PLXNA4 SHANK2

Column: 12864_2024_10083_MOESM1_ESM.pdf-155-MAPK13
Genes (19): DNAI1 ERAP1 GRIN2A ARMC2 SYT13 C1QTNF1 HHLA2 BCO2 SLC13A4 EDN1 KSR2 MISP P2RY2 KCNH1 DCDC2B RAMP1 OPRD1 IL6 CACNA1S

Column: 12864_2024_10083_MOESM1_ESM.pdf-156-APBB1IP
Genes (21): P2RX3 TGFA MAFA GBGT1 ANKRD34B FAP TRPC6 ATP8B1 PPEF2 DGAT2 NKX2-2 ABCB9 COX16 SIAH3 TMEM150A GAD2 LMO3 KIF25 PTGER4 PLCXD3 ANXA8

Column: 12864_2024_10083_MOESM1_ESM.pdf-157-LOC112529956
Genes (23): SOST ZMYND12 HCN2 DHRS12 ALDH1A1 CYP26C1 FOXG1 LAMA3 NEGR1 DPEP1 GMIP FLNC SNX10 PLXDC1 CLIC6 NCMAP DISP2 CD9 PEX11A GRK7 LHFPL5 ZNFX1 LOXL4

Column: 12864_2024_10083_MOESM1_ESM.pdf-158-LOC107054901
Genes (23): TRPM2 CCSER1 ENO2 LAPTM5 SNCB MYRIP KLF5 MAP3K6 NFKBIE ERICH3 TRPC4 CAV1 NRTN MYT1L APOBEC2 CNTN1 GDPD2 TMEM9 TUBA4A RHOQ CRLF1 FOXA1 NT5DC4

Column: 12864_2024_10083_MOESM1_ESM.pdf-159-CYHR1
Genes (21): ALLC CIART ATP7B STING1 ATP2B2 ITGB4 LCA5L CD3E CDH8 FRMPD3 RNF128 GIMAP1 TTC9 SLC44A3 SLC17A9 LAD1 EPHA10 NFIA RXFP2 PLEKHA2 SLC6A13

Column: 12864_2024_10083_MOESM1_ESM.pdf-160-LOC101749170
Genes (20): ECHDC1 PACRG SCN3A NRAP LRRTM1 KCNG3 NOL4 GPR142 NFIX SULT6B1 TRIM25 KLHL42 KCNC4 STS FBLN5 TMEM163 OVCH2 NT5C1B KCNK9 PARD6B

Column: 12864_2024_10083_MOESM1_ESM.pdf-161-MCOLN3
Genes (23): BDNF SYT17 PIGL LMO1 H3C13 PARP14 GPR146 IMMP2L DOCK8 FOXG1 RSPO2 MTFR1L SHD TMEM37 RUNX2 KCNK15 ZSWIM1 AMER3 SCARB1 ENPP3 ANK1 CHAC2 PIERCE1

Column: 12864_2024_10083_MOESM1_ESM.pdf-162-RAB2B
Genes (21): LGR6 SCG5 ENTPD3 KCNIP3 ABLIM3 HHATL ETFBKMT KLF9 FGF14 MUC13 UBXN10 MPP4 RHNO1 GIN1 ESM1 FAM221A MICAL1 ACKR5 HMGCLL1 TSEN15 SLC4A11

Column: 12864_2024_10083_MOESM1_ESM.pdf-163-TP53INP2
Genes (25): MOK ADAMTS13 KCNRG MAB21L1 KDM4C DHRSX GIPC2 CCDC13 NFIC SMTNL1 KCNN2 AQP11 MBP ADRA2B ABHD11 PLAT ICOSLG GLA TSC22D3 RBM20 GATA4 TMEM109 TMEM82 FBXL16 PATL2

Column: 12864_2024_10083_MOESM1_ESM.pdf-164-LOC769359
Genes (21): GPR137B CAVIN1 GCNT1 NXPH2 GCHFR LMOD1 TNS4 FOSL2 PPP2R2C KCNG2 GPC6 VSX1 IRX2 TP53I3 TSPAN2 PPFIA4 DPF2 GATA3 SMIM8 H4C9 ATP2C2

Column: 12864_2024_10083_MOESM1_ESM.pdf-165-GATSL3
Genes (23): DEPDC7 POFUT3 GCH1 MYH7 RAB15 NTRK2 BMP2 NME5 LRRC25 MAB21L3 P2RX6 NRXN3 SRD5A1 RHOH CABP7 CHID1 KCNIP4 MXRA8 PXDNL B3GNT7 SLC19A2 SDR16C5 PCP4

Column: 12864_2024_10083_MOESM1_ESM.pdf-166-GPR21
Genes (22): TLR5 FLVCR2 SPATA7 CCDC3 UNC5A MOV10 PRUNE2 GSTA3 GNAZ BCAN ROBO4 SHLD1 PPP4R4 FAT2 STYK1 THEM4 SEMA3E SLC8B1 TRPV1 C4A DMC1 LAPTM4B

Column: 12864_2024_10083_MOESM1_ESM.pdf-167-MPL
Genes (16): SLC6A17 SRPX2 CDH18 CERKL LNX1 ABHD14A SS18L1 AGTR1 GASK1B SEC16B SCNN1A C12orf75 FSD1L RUNX1 USP18 FHL5

Column: 12864_2024_10083_MOESM1_ESM.pdf-168-MAF
Genes (22): CHADL SHISA3 B3GALT1 CFD LOX SLC1A1 SYPL2 KBTBD3 SLC2A4RG FOXA2 DHDH CDS1 STAMBPL1 RGS19 CARMIL2 RHOBTB1 FHL1 PPP1R3B TBKBP1 LYRM9 RSPH14 WNT1

Column: 12864_2024_10083_MOESM1_ESM.pdf-169-ASIC4
Genes (23): LRP2BP DDIT3 STBD1 TUSC3 C2 OLIG3 PCBP3 SCNN1G KCND3 GPAA1 CDADC1 MOGAT1 DCAF11 SERF2 SEC14L2 HPDL RNF19B DNAAF11 VWA5A SLC60A1 FBXO2 ST8SIA4 KLF15

Column: 12864_2024_10083_MOESM1_ESM.pdf-170-LOC112532394
Genes (22): DTX3L FBXO4 TMEM240 DPP4 AVPI1 CDCP2 AOC3 JADE2 PARP11 RILP LBX1 C1QTNF12 ASCL1 AMN1 TRIM66 JPH3 S100A1 GGT7 TSPEAR NR5A2 NKAIN2 GJA4

Column: 12864_2024_10083_MOESM1_ESM.pdf-171-LOC107051009
Genes (21): FBXO41 RGS8 TCP11 RMDN2 SIRT4 PLCB2 ZDHHC23 PDLIM3 ALG14 CDH20 SPAG16 VDR SLC51B CRYBA1 NTRK3 ARID5A DGKB TNFRSF11B ARAP2 PTPN5 CAMK2N1

Column: 12864_2024_10083_MOESM1_ESM.pdf-172-HECTD3L
Genes (23): SLC15A5 CRYBG2 DMAC2L NLRX1 MYH7B AIFM2 ANKRD39 MYF6 SLC22A4 CRHR2 TMEM130 KATNAL2 FAM20A MKNK1 METTL8 TLCD2 CAPG ALK CUBN TRABD2A SCX RSPO3 ABHD5

Column: 12864_2024_10083_MOESM1_ESM.pdf-173-RYR3
Genes (24): UBAP1 INSM1 ANKRD1 WDR25 OPRM1 CDH22 NEUROG2 ETNK2 IGFBP3 PTPN6 SLC6A2 FNDC5 SPART MEGF6 DNALI1 CFAP54 ADCY2 SPIRE2 TPBGL RAMP3 UNC93B1 MAP6D1 TRHDE PPFIA2

Column: 12864_2024_10083_MOESM1_ESM.pdf-174-PEX11B
Genes (23): CYBRD1 HTR7 AGTPBP1 LMX1A ENPP1 MPG EMX1 GATM TRIM54 OBSL1 GPR37 CDCP1 AQP1 ATOSB RAB3C CCDC107 COQ2 WNT16 VRTN PPP1R3D MAOA EGLN3 RIPK2

Column: 12864_2024_10083_MOESM1_ESM.pdf-175-TPPP3
Genes (20): OSMR NWD2 TMEM63A EDA2R F2RL1 CLPP DPYS IRAK1BP1 TMEM151B PEX12 TFAP2C RHOF EPM2A KCNS1 CTU1 SLC22A13 ELFN1 FGD4 HENMT1 TTPA

Column: 12864_2024_10083_MOESM1_ESM.pdf-176-LOC112530898
Genes (21): LRFN5 ECM2 PHETA1 TTC32 KIAA0319 PODN GCK STEAP2 ONECUT1 DEPTOR MBOAT1 ASB13 RTN4RL2 OXSM HHAT IL13RA1 TSTD3P HOXC8 MARVELD1 LIX1 MYL11

Column: 12864_2024_10083_MOESM1_ESM.pdf-177-SERINC4
Genes (23): PROX1 PCGF2 PABPC1L MFAP5 CDH12 HOXD9 TEX30 SLC6A1 CBX4 HDDC3 HOXD10 CENPA CCDC112 ZBTB7C SEC14L3 LDLRAD1 ADRA2A ALKBH2 OTOA BPIFB2 NDUFAF8 BTD NUDT13

Column: 12864_2024_10083_MOESM1_ESM.pdf-178-LOC107052931
Genes (22): SMYD1 GRM7 WNT7A SMPDL3A NT5E ERICH1 MIEF2 NTM BCL11B PTRHD1 CCDC28B ZC3HAV1 KDM1B PLCXD2 CFAP69 MYB GK5 JDP2 KRT14 FGB PDF FOXF2

Column: 12864_2024_10083_MOESM1_ESM.pdf-179-PCLO
Genes (26): TNIP2 PCDH12 PUDP SH3GL3 CD109 MGAT4C CYP2D6 ARL16 ZBTB6 SSX2IP TAC1 HARBI1 DTD2 INPP5D CILP AOX1 PDE9A BEST2 WDPCP FGF8 TTC39A METTL25 SCGN C14orf132 MMP28 TNFRSF10B

Column: 12864_2024_10083_MOESM1_ESM.pdf-180-FAM13AL
Genes (20): CD226 PIH1D2 ITGA1 KCNQ5 PMFBP1 SOSTDC1 NRN1 DKK2 GRHL1 CRACR2B NACC2 UNC13C HEBP2 NAB2 USHBP1 SNAP25 CFAP263 CERS3 POPDC1 ZFPM2

Column: 12864_2024_10083_MOESM1_ESM.pdf-181-TCEANC
Genes (24): DNAH9 LYPD6B ZIC5 B3GALNT1 TMEM52 IMPACT SLC35G1 TENM1 ACOT4 MEGF11 SYN3 TMPRSS9 TBXA2R SLC35F6 PRIMPOL CAMKK1 TCERG1L KLHL22 DNAJC24 FN3K PPP1R3E DNAAF2 KCNA6 PHYHIPL

Column: 12864_2024_10083_MOESM1_ESM.pdf-182-DDX60
Genes (26): DLEC1 PTGS2 METTL21A IRF5 SH3YL1 ITGA7 TAL1 MCEE FOLH1 QTGAL CDO1 MPZL2 GPR183 ANKRD16 MIGA1 CTSK MEST KCTD7 ZNF488 RAP1GAP2 TAPBP SPARCL1 TMC1 LHFPL4 CYP2W1 TTR

Column: 12864_2024_10083_MOESM1_ESM.pdf-183-USH1C
Genes (22): GRTP1 CACNA1B KCNJ2 LHX5 DOCK3 NUDT5 HOMER1 WNT9B C1orf167 H1-0 LRRC27 XKR8 NHLH2 SULT1B1 FMC1 ARX FTL MSANTD1 FZD5 INKA1 CDK5R2 PTPN3

Column: 12864_2024_10083_MOESM1_ESM.pdf-184-ACOX2
Genes (26): SH3TC2 WBP2 DUSP1 SLC36A4 SUPT16H LIM2 CSGALNACT1 PLIN5 TRIM55 ARHGAP44 BTBD17 SST MDGA2 SLC22A16 IRF6 ARL11 ACBD7 LRRC71 ENTR1 NIT1 SETD4 CENPV PARP3 NTNG2 CNNM1 SLC25A26

Column: 12864_2024_10083_MOESM1_ESM.pdf-185-PLCD3
Genes (23): SCARA3 TEX14 TMEM216 MAP10 ADGRB2 IFT25 PPP1R1A PAPLN HLX SLC26A8 RNF24 EMID1 OTOG GRIA1 CYSLTR1 CEP19 SRR SDR42E1 CDH23 PAPSS2 GAL3ST1 SCIN ARSH

Column: 12864_2024_10083_MOESM1_ESM.pdf-186-PYROXD1
Genes (25): CRTC2 NALCN ARMC5 IRX1 ARHGAP27 IMMP1L STXBP5L METTL23 MYORG CD38 SLC13A3 MGLL ABCG1 SPAG17 EXOSC6 CPM SHISAL1 SLC2A10 UNC45B TBXAS1 GPR12 MYCT1 SCN9A LHX6 ILDR1

Column: 12864_2024_10083_MOESM1_ESM.pdf-187-CHODL
Genes (27): STC1 ASB2 PLEKHD1 P4HTM DNAH1 UPP1 GREM1 FAHD1 FABP3 TMCC3 DUSP5 INPP1 UCKL1 GCFC2 PLA2G2E TRIM47 TAL2 RNF213 ZNF385B MKRN2OS ALS2CL TAFA2 P2RY1 FANCB IFT43 ADGRF5 MMP11

Column: 12864_2024_10083_MOESM1_ESM.pdf-188-CIB2
Genes (25): RND1 ACTL6B ADA2 CDK20 NUDT19 TASP1 TXNL4B CADPS2 CACNG3 HMBOX1 GALNT9 SAMD14 RWDD2A ING2 IL10RB COL17A1 NEUROD1 CKLF SDHAF3 CCDC73 MUSK PTPRN FBLN7 CHST9 PARVA

Column: 12864_2024_10083_MOESM1_ESM.pdf-189-GGT1
Genes (23): KLF8 MBLAC2 RXRG B9D2 DNAL1 PBLD ABITRAM CSNK2B ST6GALNAC4 BBS10 UNC5D ACOT11 SLC24A5 MMP23B TRPV2 CPEB3 RAPGEF4 NSUN6 PAK5 ZNF385A COBL MTF1 GRIN3A

Column: 12864_2024_10083_MOESM1_ESM.pdf-190-LHFPL3
Genes (19): STARD5 PANX3 PDE7B GPR37L1 FAM185A H2AX TNFAIP3 SH3BP2 LRRN2 SLC12A5 VOPP1 LGI1 LGI3 OTULIN MNX1 KLHDC7A SMIM3 HAGH COQ10A

Column: 12864_2024_10083_MOESM1_ESM.pdf-191-KNDC1
Genes (26): PACSIN1 CHRD PACRGL SCARA5 SIAH2 ESRRG PCSK2 TMEM174 MTERF4 AEN CLEC19A INPP5J SLCO4A1 AP4S1 RIN3 AK3 SV2C DOK1 DOLK LONRF1 RSPH9 ST6GAL1 KIAA1755 OGN LRRC38 SEZ6

Column: 12864_2024_10083_MOESM1_ESM.pdf-192-LOC112532802
Genes (25): HTATIP2 ABCG4 RBM41 LYPLAL1 CD40 NUDT12 UPK1B PASD1 BHLHE40 DNAAF4 SYT14 RFK CHRM2 ANTXR1 IQCC ATP8B3 KIAA0513 RAB32 DNM3 ADAMTS20 SEZ6L ABHD1 MAP7 TPST2 SBK1

Column: 12864_2024_10083_MOESM1_ESM.pdf-193-KCNA3
Genes (23): ARHGEF26 UBTD1 DZANK1 DOK7 SLC35G2 ACVRL1 LHFPL2 CASQ2 AIG1 KCNB2 SLC9A7 PRDM5 KCNK12 OGG1 RET DAO DNASE2B EML6 SMPDL3B ACSF3 RAPSN FAM131B MRC1

Column: 12864_2024_10083_MOESM1_ESM.pdf-194-LOC101748692
Genes (24): TAS1R1 COX14 AGPAT2 QPRT DSC1 GAMT TDRKH STMN4 XKR7 CLEC18B ATOH8 MINPP1 STK32C AMIGO2 CDKL1 MAPKAPK3 NUDT6 PDGFRL GRIA2 GRHPR VLDLR SEC11C STARD9 IRAG1

Column: 12864_2024_10083_MOESM1_ESM.pdf-195-2KTGRL
Genes (25): MIIP ARSB SYNDIG1 TESK1 GNG11 TMEM8B KLHL8 REX1BD GPR17 OPA3 FSBP SNX29 NPL MANSC1 RCCD1 GLT8D2 DRD5 ACOX3 LIN7A LRRC7 NPY2R PAXX SLAIN1 FBXO8 SYT4

Column: 12864_2024_10083_MOESM1_ESM.pdf-196-F2RL2
Genes (25): LYRM4 ARSG RIMS2 EDARADD OBSCN DGKH DSEL MAOB RMDN1 DPF3 MATN4 GAS6 MXD3 CPN1 CYP4A22 TOR1AIP2 LPL CEP128 SMYD3 SNX16 CSDC2 ZBTB45 MME ALX4 LRRC39

Column: 12864_2024_10083_MOESM1_ESM.pdf-197-DLG2
Genes (22): HSPB9 PCGF1 ADGRG6 AMY2A PLPP1 SHISA9 TOM1L1 TIGD5 SLC37A2 TNFRSF11A POMK TP73 NINJ2 GJD4 VAMP1 CYB561A3 SGO2 SLC49A3 COL19A1 TMEM35B HIVEP3 ADCK1

Column: 12864_2024_10083_MOESM1_ESM.pdf-198-KLHL26
Genes (22): PLEKHN1 ACYP2 ITM2C CNTN3 ANKS6 BPHL NLGN1 SOX8 HPCAL4 SMOX NCKAP1L ADGRG2 BBS1 MPPE1 TFAP2E SNRNP35 SEC14L5 JAZF1 IKZF4 CBLN1 SIDT1 DNAJC5G

Column: 12864_2024_10083_MOESM1_ESM.pdf-199-POLG2
Genes (25): TRIM36 ERN2 CD74 SDC4 EFNB2 TIPE3 RNASEL METTL4 PRRT1B KIAA0825 ANGPT2 CGRRF1 RSPO1 ANO6 ADRA2C MCTP2 INF2 LDLR ERBB4 MAFG GRIK1 ELMO3 MLYCD IDNK OSCP1

Column: 12864_2024_10083_MOESM1_ESM.pdf-200-LOC101749419
Genes (23): CRYL1 PRKAB2 PPP1R9A UROS ETFRF1 SPATA18 SRL PDE1B TMEM42 SHROOM1 CDA RHBDD1 LRRC57 SREK1IP1 F2 GTPBP6 FAM110C SHOX2 EBF1 OTUD7A DIO3 PIGM PRMT2IP

Column: 12864_2024_10083_MOESM1_ESM.pdf-201-SLC2A12
Genes (26): GGA2 TRIM45 S100A6 HYAL3 KITLG SLC27A2 LYSMD1 BEND2 SHC4 MINAR1 ASRGL1 RPGR ZBTB8B COL15A1 PIMREG ALDH1A3 CLN5 SLC25A19 NAV3 JADE1 ARHGAP6 MCF2L2 LBP SMPD2 COLEC10 TRIM63

Column: 12864_2024_10083_MOESM1_ESM.pdf-202-RNF122
Genes (24): SLC25A43 GALNT12 PDE4D ACYP1 KCNMA1 CEP76 TRPC3 DNAH3 SLC45A3 PHYH JAM2 VWC2L IKBIP OSR1 GHDC TOM1 SPA17 TRAF1 KRT17 ABCG2 TPGS1 JMJD7 BRF2 RPH3A

Column: 12864_2024_10083_MOESM1_ESM.pdf-203-SIL1
Genes (24): DMGDH MFSD12 TTLL9 PHF19 CFTR PSPH CCDC142 TIMP4 HELQ RUNDC3A GLB1L SOCS4 COLEC11 RUBCNL TOX2 CHRNB2 PTPRT GLMP KLHL14 TWIST2 BCDIN3D CCDC91 RORA DPP6

Column: 12864_2024_10083_MOESM1_ESM.pdf-204-PEX11G
Genes (24): MATCAP1 NAPEPLD P2RX4 MMAA RAD51D SCO2 PUS3 PARP8 RAMP2 CLDN3 PPARGC1B TM2D1 ASTE1 ELAVL2 ZDHHC12 ZFAT FOXRED2 SLC25A21 BDH2 ATXN7L2 RETREG3 MTCP1 IGSF11 RIPOR2

Column: 12864_2024_10083_MOESM1_ESM.pdf-205-AMPD3
Genes (23): CLN3 SUSD1 SLC10A4 HSF2BP RBM48 RGS9BP CCDC191 PGGHG KCNB1 GDAP1 EVA1A BOK MSRA LRRC31 AKIP1 PCBD2 PRKAA2 MKS1 KLB LRFN3 TNFRSF1B SNAP91 PENK

Column: 12864_2024_10083_MOESM1_ESM.pdf-206-NDP
Genes (23): VILL CHIC1 ANXA7 TMPRSS5 UNC13A RPAIN ENTPD2 FBXO32 LGI2 IL18 SAMD13 KCNK2 TRAF5 NFKBIA CA10 GHR NAPB XRCC4 FAM174C AHI1 PIGBOS1 RWDD2B GRHL2

Column: 12864_2024_10083_MOESM1_ESM.pdf-207-HSPBAP1
Genes (26): METTL15 CSPG4 PRICKLE2 NMNAT2 MAMDC2 L3HYPDH AK5 CCBE1 FRMPD4 NINJ1 UNC80 AZIN2 GPR153 RITA1 RPS6KL1 B3GAT1 IFITM3 ANO3 ITGA11 ULK4 SYTL2 MATN2 F3 IGSF21 RSPH10B IL11RA

Column: 12864_2024_10083_MOESM1_ESM.pdf-208-ZBTB20
Genes (23): SYT16 ADGRB1 FAM78A ATF3 PDIK1L RAB36 AADAT CPNE8 LYRM7 FBXL8 ADGRL4 IRAK4 ENDOD1 GDPD1 DUSP10 NOD1 CA13 MEGF10 CASP1 ANAPC13 VSTM2B ARSK DCLRE1C

Column: 12864_2024_10083_MOESM1_ESM.pdf-209-ABCB11
Genes (25): RTN2 GPATCH3 SLC41A2 NLGN3 CENATAC TRIM69 PPP1R16B AKAP19 ENPP4 CINP MPZL3 SMAGP LIG4 SLITRK6 GADD45B LRRC4C EFHD2 ATG9B MYOT PARPBP RDH5 RAB20 CNGA3 PRDM1 R3HCC1L

Column: 12864_2024_10083_MOESM1_ESM.pdf-210-USP12
Genes (23): CCNJL REL USF3 CACNA1E CRADD CNTNAP1 SERTM1 SLC5A3 TEN1 CCDC34 PIK3CB EME2 EYA4 PPP1R14C TESC ARHGAP45 HS3ST3B1 CDK2AP2 PROSER2 ZBTB25 SLC26A9 NRG4 PAMR1

Column: 12864_2024_10083_MOESM1_ESM.pdf-211-EGF
Genes (24): NICN1 TYW5 TJP3 DAPK2 CADM2 MPEG1 LYRM2 KLHDC1 NR4A3 TIGAR PLEKHA3 HR IQCH ST6GALNAC2 CTBS CDPF1 ISL2 SCRT2 NXPE3 RASA4 SOX18 TENT5B LEKR1 EN1

Column: 12864_2024_10083_MOESM1_ESM.pdf-212-SLC6A4
Genes (25): UNC13B TSPAN18 FGF12 KCNQ3 FXN CALCRL ELOVL7 RFLNB RHCE ANO10 NUDT2 EDN3 ECM1 TNFAIP2 EPHX1 DOC2B PMEL MUS81 BCL6 PHYHD1 EEF2KMT RNF43 LHX3 RGS2 MYLK3

Column: 12864_2024_10083_MOESM1_ESM.pdf-213-RP9
Genes (28): HYLS1 GPR85 TMEM129 VDAC1 SLC29A3 SPHK1 ITGB8 DNAJB5 ENKD1 RASGEF1A WDR41 MECP2 MMRN1 TUSC1 GADD45G RASGRP3 ZNF385D FAM114A1 CALML4 FAM161B SERAC1 ABCC4 CDK5R1 TMEM106C GDF7 POMGNT2 CHRDL1 UBXN6

Column: 12864_2024_10083_MOESM1_ESM.pdf-214-SYNJ2
Genes (26): RNF157 LYSET PPCDC RPH3AL SCG2 EPDR1 PLCH2 EXOSC3 KDM8 HECW1 ST7 FKBP11 CYB5D2 NELL1 CDH13 TPRN ANKFN1 DENND2C GREM2 SLC5A7 CSRP1 DERL3 CITED2 SLC2A9 BNIP1 TIMM10B

Column: 12864_2024_10083_MOESM1_ESM.pdf-215-QRSL1
Genes (27): GBX2 PTS RASGEF1C TTI2 RDH14 ANKRD12 PIGQ ATXN1 SQSTM1 OGDHL RGCC NTNG1 STAT6 BBIP1 RAB26 PIGN CTPS2 UBE2J1 KIN BLVRA AAMDC ONECUT2 MRPS18C TMEM80 CCDC120 GALNT5 TRABD2B

Column: 12864_2024_10083_MOESM1_ESM.pdf-216-LOC107050883
Genes (26): SLC9B2 SYBU SLC22A15 CREBRF NHLRC1 OSBPL7 ZNF408 CD55 KLHL31 NFKBIZ PIGC LRRC75A ACE ZFP2 PLCL1 EBF2 NDUFAF3 NME6 GTPBP3 ADAMTSL3 MTFP1 CDKL2 CDYL2 GSKIP KCNN3 DCUN1D2

Column: 12864_2024_10083_MOESM1_ESM.pdf-217-LRRC49
Genes (30): ANKRD13D ACCS ST8SIA1 SMAD4 CNTNAP5 XRCC2 CAPN6 CYP39A1 PGAP4 PML ZDHHC21 TMEM35A GPATCH2L NEIL3 KDF1 GRHL3 ADPRM SVIP ELOVL4 MSRB3 LRRC20 MYOF GSTZ1 TRIB1 TTLL7 ZBTB40 MISO1 ST18 APCDD1L FBXO25

Column: 12864_2024_10083_MOESM1_ESM.pdf-218-LCA5
Genes (29): LPP TCF21 TUFT1 MARVELD2 PLSCR1 CSF1R DNLZ DCLRE1B POLK CACNB2 ARHGEF28 PRKCQ SMCO4 CREM PRODH PIANP MPP2 KCNJ5 MST1 FAM163A KXD1 FCHSD1 GPC5 UTP23 PHLDA2 GTSF1 FMN1 IRF2 CPQ

Column: 12864_2024_10083_MOESM1_ESM.pdf-219-SOX7
Genes (28): FRMD3 TMEM141 FAR2 MPPED2 RNPEPL1 F5 IGF2 GUCY1A1 SLC30A10 SELENBP1 HOXD1 ZBTB24 FAM219B NPAS3 STYX CYP2U1 UBE2W SEMA4G DRC10 BAG2 CLIP4 CD200 PPP2R2B BORCS8 MBLAC1 STARD13 PTPDC1 AP1S3

Column: 12864_2024_10083_MOESM1_ESM.pdf-220-PITPNM3
Genes (26): IRX5 XKR5 TECPR1 STXBP6 SPP1 ALG11 RCSD1 NTS MAP3K5 RPP38 YAE1 KHDRBS2 NR2C2AP TEPSIN SCML4 HESX1 APLF SH3BGR CHRNA5 FHIP2B STOML1 MARVELD3 CEP20 ARRDC1 IGSF9B PIGB

Column: 12864_2024_10083_MOESM1_ESM.pdf-221-MNS1
Genes (29): ZFAND1 PCSK6 AJAP1 PPARA SLC26A11 HIGD1A GPAT2 CAPN2 GINM1 NT5DC3 TMEFF2 SMAD9 RGS7BP GLTP PITX3 TFPI EIF4E3 LRRC32 TOX CASP9 SRA1 YJU2B BRK1 SNTB2 SERINC2 TBX22 SH3BGRL2 PARP9 CARD9

Column: 12864_2024_10083_MOESM1_ESM.pdf-222-LOC112533143
Genes (25): HNF1B ADGRV1 PURG RFX2 MGAT5B EHBP1L1 ICA1 UBE3D TYW2 EHHADH HABP4 PRKRIP1 TESK2 TCN2 CYBA OGFOD2 MYBPC1 PSTK ARHGEF4 SFXN3 ERMARD HTRA1 KAZN FBXL15 CENPM

Column: 12864_2024_10083_MOESM1_ESM.pdf-223-LOC112530283
Genes (24): TSNARE1 TOR4A POU3F4 TMED3 PNKP ZFYVE27 KLHL17 SGSH PIGW GSDMA PDE6G LRATD1 PI15 SERGEF DNAH10 CHDH CBX8 TBC1D32 ADAMTS5 TTC39B SLC39A8 WNT5B SYNPO2L NLN

Column: 12864_2024_10083_MOESM1_ESM.pdf-224-MID2
Genes (30): ORMDL1 ZRANB3 KCNQ2 VSTM2L PRSS12 ZMAT4 UQCC5 ZNF414 WNT6 CNTLN UNCX KLHDC3 TOR3A TINAGL1 ZNF541 CMTM7 SNRNP48 SANBR PIK3CG SLITRK4 MET PLD3 LAMP5 SLC52A3 IFI35 SETD9 KCNH2 SOCS5 COL6A2 N4BP2L1

Column: 12864_2024_10083_MOESM1_ESM.pdf-225-LOC107054394
Genes (25): PRICKLE4 VAV3 ZNHIT6 SRRD ACER2 PLCG2 MAPK10 XYLB TEF EFEMP1 COX17 NCALD C1QTNF6 ANGPT1 ASTL PPIP5K1 SELENOO DGKA HTR1B PHOSPHO2 ZBTB42 PREPL IQCB1 RAD51C DDIAS

Column: 12864_2024_10083_MOESM1_ESM.pdf-226-CD164L2
Genes (27): VWCE USP13 PLEKHH3 APLNR PRDM8 ZNF507 NDUFAF2 KCNT2 HPS1 PLBD1 LYN PDGFA ZFYVE28 TMEM260 PDLIM1 IFT22 KCNJ8 DTWD2 HYI SOX1 DISC1 IQCK SGMS1 HS1BP3 KGD4 CCDC82 LAMB2

Column: 12864_2024_10083_MOESM1_ESM.pdf-227-PRDM12
Genes (27): PAX9 ZDHHC2 HECTD2 LAMC3 ANOS1 GMPR LZTS1 NEIL1 BCL2L11 MED8 CORO2B KCNC2 RNF169 PIGP MRM2 HHEX ZBTB14 CYGB SLC23A2 PCMTD1 CDC26 INTS5 CASP10 TPM4 TNFAIP8 CFAP43 LHX4

Column: 12864_2024_10083_MOESM1_ESM.pdf-228-LHX2
Genes (24): NIBAN1 CAMKMT NSMCE2 TENT5A BRAF BEND6 TRMT13 IDS NTHL1 KIT ZFAND2A PDE1C FAM181A KIAA1958 VASP DNAAF8 MFSD8 NR1D2 ENTPD1 LARP6 RANBP17 AKAP6 PEX7 NEK8

Column: 12864_2024_10083_MOESM1_ESM.pdf-229-ZNF746
Genes (26): DEAF1 MAPK15 RPUSD1 CAMK2B SLC46A1 TRAPPC13 COA6 TLL2 TNNI2 ADAM12 CRTAC1 NUDT15 INVS PDCD2 DMRT2 TUBD1 ELP6 MRPL55 CHST12 RNF103 SLC27A1 OSBPL3 MAP2K6 ATP6V0E2 C15orf61 PLCL2

Column: 12864_2024_10083_MOESM1_ESM.pdf-230-HOXC4
Genes (27): TMEM53 NGEF STK17B GAA CDC14A CPLX1 NQO2 TDRD7 AKT3 EFCAB7 PDCD6 GYG2 RPS27L DIPK1B PCDH17 TMEM218 KAT2B PRADC1 SLC25A29 GAB3 SLC35F2 DCAF17 FBXL18 PIK3R1 ATCAY GALNT6 MYO16

Column: 12864_2024_10083_MOESM1_ESM.pdf-231-ZNF536
Genes (29): PAGR1 AKAP7 OCLN RBPMS2 B2M LCT AFG1L MTIF3 ANXA11 MASP1 MCUB VCPIP1 IL6R HOOK2 CNTNAP2 RAB40C WIF1 CSRNP3 OTUD1 PTCD2 GZMM CP S100A10 THBD NUDT8 SCN8A RAB28 DEF8 TSR3

Column: 12864_2024_10083_MOESM1_ESM.pdf-232-CLSTN2
Genes (27): GPX8 SCARB2 SRD5A3 SPRY2 NMNAT1 SLC7A2 ISM1 CGN TUBB1 RUBCN MAN1C1 TFPI2 CAMK1D DNAJC27 LAMB4 TMEM45A ME1 TBC1D2 MEIKIN RAB38 TMEM14A D2HGDH BLOC1S1 MTRF1L SLC41A3 CELF2 AMACR

Column: 12864_2024_10083_MOESM1_ESM.pdf-233-TATDN3
Genes (26): FERMT1 SORCS2 PTPMT1 MED30 OTULINL FAM222A VKORC1L1 HEY2 BCL2L10 HOXC6 RAD1 GYPC SOX6 DLK2 FIG4 SOCS2 NME7 SYT1 RAD51B SCRN3 BMP6 ZNF365 TECR VPS37A MANBA FAM20C
